Paper: PMC6182188
Source: Rummagene, which extracts columns of genes from supplementary tables. Genes are given as human symbols even where the study used another organism, and not in the table's order.

Column: eje-179-R197.nxml--Gene_locus
Genes (47): FGFR2 CYP11B1 CYP11A1 HSD3B2 EMX2 LHB STAR SRD5A2 DHCR7 NR5A1 INSL3 TSPYL1 DMRT1 ZNRF3 NUP107 SOX3 CBX2 CYP19A1 AKR1C2 AMH AR WT1 CYP21A2 GATA4 HHAT WNT4 CYB5A AMHR2 NR2F2 ATRX BMP15 DHH HOXA13 SRY ATF3 ESR2 FOXL2 FGF9 RSPO1 POR ESR1 CYP17A1 HSD17B3 ARX SOX10 SOX9 LHCGR
